Paper: PMC13635740
Source: Rummagene, which extracts columns of genes from supplementary tables. Genes are given as human symbols even where the study used another organism, and not in the table's order.

Column: cir-25-0777_supplementary_tables_s1-s6_suppst1-6.xlsx-Gene_signatures-Supplementary_Table_S5_Gene_signatures; cir-25-0777_supplementary_tables_s1-s6_suppst1-6.xlsx-Gene_signatures-Unnamed_1
Genes (45): ATOX1 BIRC3 CCL19 CCR7 CD40 CD83 CDKN1A CFLAR CLIC2 CSF2RA DAPP1 EEF1A1 EIF1 ERICH1 FNBP1 FSCN1 GPR157 GPX4 GRSF1 GSTP1 ID2 KIF2A LAD1 LAMP3 LSP1 LY75 MARCKS MARCKSL1 MGLL MYL6 NFKB1 NUB1 POGLUT1 PTPN1 RAB8B RAB9A RASSF4 SYNGR2 TMEM176A TMSB10 TNFAIP2 TRAF1 TUBB TXN VOPP1

Column: cir-25-0777_supplementary_tables_s1-s6_suppst1-6.xlsx-Gene_signatures-Unnamed_2
Genes (219): ACHE ACTR1A AFAP1L2 ANKRD22 ANKRD27 ANTXR2 APBB3 APOBEC3G ARL6IP5 ASH1L ATG10 B2M B4GALT5 BATF BCL2L14 BIRC3 BLOC1S6 BTN2A2 BTN3A1 CALHM6 CCDC117 CCL19 CCL4L2 CCL5 CCNG2 CCR7 CD200 CD274 CD2BP2 CD3D CD3G CD40 CD7 CD80 CD83 CD84 CD8B CD96 CFLAR CHMP6 CLCN5 COQ10B CTSW CTTNBP2 CUL2 CXCL10 CXCL11 CXCL9 CXCR6 CYRIA DDX24 DERL1 DNAJB6 DPH3 DRAM1 ELP2 EML4 ENPP2 EPRS1 ETV3L EVC2 EXOC8 EXOSC8 EXT1 FANCL FGFBP2 FOXP3 FSCN1 GBP1 GBP2 GBP4 GBP5 GBP7 GCC1 GK GM2A GNG2 GNL1 GNLY GPR137B GPR35 GRINA GZMA GZMB GZMH HAPLN3 HELZ2 HSD3B7 HTRA4 IBA57 ID2 IDO1 IDO2 IFI27L1 IFNL1 IKZF1 IL21R IL2RA IL32 IL4I1 INF2 INO80E JAK1 KCNMA1 KDM5B KLRC1 KLRD1 LAD1 LAG3 LAMP3 LAP3 LAT LAYN LCK LCMT1 LCP1 LRRK1 LY75 LYST MACO1 MAPK11 MARCKS MARCKSL1 MGLL MMP25 MREG MRTFB MTHFD2 MUTYH NABP1 NBN NCK2 NDE1 NELL2 NKG7 NOSIP NPRL2 NR1H3 NRP2 NUB1 NUP88 PBXIP1 PCMT1 PCSK7 PDCD1LG2 PHF21A PHF7 PHIP PLAAT4 PLEKHA8 PLEKHG4 PLXND1 PMS2 POLD1 PPA1 PPP2CA PRF1 PRKCQ PTPN1 PTPRC QPCT RAB33B RAB5B RAF1 RAP2C RASSF2 RGS1 RGS12 RNF213 ROBO1 RSAD2 SCML1 SCML4 SERPING1 SETMAR SIAH2 SKAP1 SLC39A1 SMG7 SPOCK2 ST3GAL1 STAT5A STK16 SURF1 SYNE2 SYNPO TAP1 TBC1D2B TENT2 TFAP2A TFRC THAP3 TMEM150B TMEM176A TMEM176B TNFAIP2 TNFRSF18 TRAFD1 TRIT1 TRNT1 TUBB TXN U2AF2 UBA6 UBB UBD USP20 VPS16 WARS1 XAF1 YWHAQ ZAP70 ZBTB10 ZCCHC3 ZKSCAN1 ZNF34 ZNF527 ZNF552 ZNF683

Column: cir-25-0777_supplementary_tables_s1-s6_suppst1-6.xlsx-Gene_signatures-Unnamed_3
Genes (264): ACHE ACTB ACTG1 ADAM19 ANKLE2 ANTXR2 ANXA6 APOBEC3G APOL1 APOL2 APOL3 ARAP2 ARHGAP22 ARID5A ARL8B ARRB2 ATF5 ATG3 B2M BASP1 BAZ1A BCL2A1 BCL2L14 BIRC3 BLVRA BMAL2 BST2 BZW1 CALHM6 CCL19 CCL5 CCR7 CD200 CD274 CD40 CD83 CD86 CDKN1A CELF2 CEP135 CEP15 CFLAR CIMAP1B CLIC2 CLPTM1 CNTLN COA1 CREG1 CTSS CUL1 CXCL10 CXCL11 CXCL9 CYB5A CYRIA DAPP1 DEPP1 DHX58 DNAJA1 DNAJB6 DNAJC15 DST DTX3L DUSP1 DUSP22 DUSP4 DYNLT1 EBI3 EEF1A1 EHD1 EIF1 ENTHD1 EPSTI1 ERGIC1 ERICH1 ETV7 FAM177A1 FAM241A FAS FBXO6 FGD2 FLT3 FNBP1 FSCN1 G3BP2 GADD45B GBP1 GBP2 GBP4 GBP5 GCSAM GPR132 GRSF1 HAPLN3 HES4 HLA-A HLA-B HLA-C HLA-DOB HLA-E HLA-F HMSD ICAM1 ID2 IDO1 IER3 IFI35 IFIH1 IFNGR2 IL15 IL15RA IL18BP IL2RA IL32 IL4I1 IL6R IRF1 IRF2 IRF7 IRF8 ISG20 JUNB KDM2B KIF2A LACTB LAD1 LAMP3 LAP3 LGMN LITAF LMNB1 LSP1 LY75 MAFF MAP3K13 MARCKS MARCKSL1 MCL1 MGLL MSRB1 MT2A MVP MYL6 MYO1G N4BP2L1 NAA25 NCCRP1 NCOA7 NDE1 NECAP2 NECTIN2 NFKB1 NFKBIA NIBAN1 NMI NUB1 OPTN OSBPL9 PARP12 PARP14 PARP9 PCGF5 PFN1 PIAS1 PLAAT4 PML PNRC1 POGLUT1 POMP PPA1 PPP1R18 PRRG4 PSD3 PSMA2 PSMB10 PSMB8 PSMB9 PSME1 PSME2 PTK2B PTPN1 RAB10 RAB29 RAB8B RAB9A RALB RASSF4 RCN1 RDX RELB RFTN1 RGS1 RHOF RIPK2 RNF115 RNF213 RRAGC RSU1 SAMD9L SAMSN1 SAT1 SECTM1 SERPINB1 SERPINB6 SERPINB9 SINHCAF SLAMF7 SLC31A2 SLCO5A1 SMCO4 SMS SNN SNX11 SOCS1 SOCS3 SOD2 SPPL2A SRGN SRI ST3GAL5 STAT1 STAT3 STOM SUB1 SYNGR2 SYNPO2 TAGLN2 TAP1 TAP2 TAPBP TBC1D4 TBCB THEMIS2 TMSB10 TNFAIP2 TNFAIP3 TNIP1 TNIP2 TRADD TRAF1 TRAFD1 TRIP10 TSPAN13 TSPAN15 TSPAN33 TUBA1C TUBB TUBB2A TUBB4B TVP23A TXN TYMP UBB UBD UBE2E2 UBE2F UBE2L6 VAC14 VAMP5 VOPP1 WARS1 YBX3 ZFP36L1 ZNFX1

Column: cir-25-0777_supplementary_tables_s1-s6_suppst1-6.xlsx-Gene_signatures-Unnamed_4
Genes (258): ACHE ACTB ACTG1 ADAM19 ANKLE2 ANTXR2 ANXA6 APOBEC3G APOL1 APOL2 APOL3 ARAP2 ARHGAP22 ARID5A ARL8B ARRB2 ATF5 ATG3 B2M BASP1 BAZ1A BCL2A1 BCL2L14 BIRC3 BLVRA BMAL2 BST2 BZW1 CCL19 CCL5 CCR7 CD200 CD274 CD40 CD83 CD86 CDKN1A CELF2 CEP135 CEP15 CFLAR CIMAP1B CLIC2 CLPTM1 CNTLN COA1 CREG1 CTSS CUL1 CXCL10 CXCL11 CXCL9 CYB5A CYRIA DAPP1 DHX58 DNAJA1 DNAJB6 DNAJC15 DST DTX3L DUSP1 DUSP22 DUSP4 DYNLT1 EBI3 EEF1A1 EHD1 EIF1 ENTHD1 EPSTI1 ERGIC1 ERICH1 ETV7 FAM177A1 FAS FBXO6 FGD2 FLT3 FNBP1 FSCN1 G3BP2 GADD45B GBP1 GBP2 GBP5 GCSAM GPR132 GRSF1 HAPLN3 HES4 HLA-A HLA-B HLA-C HLA-DOB HLA-E HLA-F HMSD ICAM1 ID2 IDO1 IER3 IFI35 IFIH1 IFNGR2 IL15 IL15RA IL18BP IL2RA IL32 IL4I1 IL6R IRF1 IRF2 IRF7 IRF8 ISG20 JUNB KDM2B KIF2A LACTB LAD1 LAMP3 LAP3 LGMN LITAF LMNB1 LSP1 LY75 MAFF MAP3K13 MARCKS MARCKSL1 MCL1 MGLL MSRB1 MT2A MVP MYL6 MYO1G N4BP2L1 NAA25 NCCRP1 NCOA7 NDE1 NECAP2 NFKB1 NFKBIA NIBAN1 NMI NUB1 OPTN OSBPL9 PARP12 PARP14 PARP9 PCGF5 PFN1 PIAS1 PLAAT4 PML PNRC1 POGLUT1 POMP PPA1 PPP1R18 PRRG4 PSD3 PSMA2 PSMB10 PSMB8 PSMB9 PSME1 PSME2 PTK2B PTPN1 RAB10 RAB29 RAB8B RAB9A RALB RASSF4 RCN1 RDX RELB RFTN1 RGS1 RHOF RIPK2 RNF115 RNF213 RRAGC RSU1 SAMD9L SAMSN1 SAT1 SECTM1 SERPINB1 SERPINB6 SERPINB9 SLAMF7 SLC31A2 SLCO5A1 SMCO4 SMS SNN SNX11 SOCS1 SOCS3 SOD2 SPPL2A SRGN SRI ST3GAL5 STAT1 STAT3 STOM SUB1 SYNGR2 SYNPO2 TAGLN2 TAP1 TAP2 TAPBP TBC1D4 TBCB THEMIS2 TMSB10 TNFAIP2 TNFAIP3 TNIP1 TNIP2 TRADD TRAF1 TRAFD1 TRIP10 TSPAN13 TSPAN15 TSPAN33 TUBA1C TUBB TUBB2A TUBB4B TVP23A TXN TYMP UBB UBD UBE2E2 UBE2F UBE2L6 VAC14 VAMP5 VOPP1 WARS1 YBX3 ZFP36L1 ZNFX1

Column: cir-25-0777_supplementary_tables_s1-s6_suppst1-6.xlsx-Gene_signatures-Unnamed_5
Genes (9): CALR ENTPD1 FOXP3 HSP90AA1 IFNG IL6 LY96 PIK3CA TLR4

Column: cir-25-0777_supplementary_tables_s1-s6_suppst1-6.xlsx-Gene_signatures-Unnamed_6
Genes (100): ADAR APOL1 APOL6 B2M BATF2 BIRC3 BST2 C1R C1S CCL5 CMPK2 CTSS CXCL1 CXCL8 DDX60 DDX60L DHX58 DTX3L EIF2AK2 ETV7 GBP4 GMPR HDAC9 HELZ2 HERC5 HERC6 HLA-B HLA-F IFI27 IFI35 IFI44 IFI44L IFI6 IFIH1 IFIT1 IFIT2 IFIT3 IFIT5 IFITM1 IFITM2 IFITM3 IL32 IL4I1 IRAK2 IRF1 IRF7 IRF9 ISG15 ISG20 ITGA5 LAP3 LGALS9 MOV10 MX2 NFE2L3 NFKBIA NLRC5 NMI NT5E OAS1 OAS2 OAS3 OASL PARP10 PARP12 PARP14 PARP9 PLEKHA4 PLSCR1 PMAIP1 PML PSMB8 PSMB9 RELB RIGI RSAD2 RTP4 SAMD9L SAMHD1 SLC15A3 SLFN5 SP100 SP110 STAT1 STAT2 TAP1 TAPBP THEMIS2 TNFAIP3 TRANK1 TRIM14 TRIM21 TRIM22 TRIM25 UBA7 UBE2L6 USP18 WARS1 ZNFX1 ZP4
